Paper: PMC10685629
Gene lists read by software from the paper's tables and supplementary files (Rummagene). Names were converted to human gene symbols, whatever the organism studied; row order is not kept.

Column: 12964_2023_1363_MOESM2_ESM.docx-0-Target
Caption: Additional file 2
Genes (74): BCL2, BCL6, BCL9L, CBY1, CCNC, CCNE1, CDKN1A, CDKN1B, CDKN2B, CDKN2C, CEBPA, CTBP1, CTNNBIP1, CXCR4, ENOX2, EPOR, FBXW7, FLI1, FOXH1, FOXO1, GATA1, GATA2, GFI1, GLI1, GSK3B, HES1, HES5, HIF1A, HOXA6, HOXB4, IL7R, IRF8, KLF1, LEF1, LMO2, MCPH1, MEIS1, MPL, MPO, MYC, NAB2, PBX1, RB1, RNF20, RUNX1, RUNX2, SIRT1, SMAD1, SMAD2, SMAD4, SMAD5, SOX13, SOX2, SOX4, SOX9, SPI1, STIL, SUFU, TAL1, TCF3, TCF4, TCF7, TFDP1, TFDP2, TLE3, TLE4, TLE5, TP53, TRIM41, TYW1, UBE2D2, VEGFA, VWF, ZFPM1
